Paper: PMC12590865
Gene lists read by software from the paper's tables and supplementary files (Rummagene). Names were converted to human gene symbols, whatever the organism studied; row order is not kept.

Column: 10020_2025_Article_1319.nxml-Table_4-Target
Genes (10): OLIG2 GFAP SOX9 MBP VDAC1 RBFOX3 NANOG CANX SNPH NEFH
